Paper: PMC7586129
Gene lists read by software from the paper's tables and supplementary files (Rummagene). Names were converted to human gene symbols, whatever the organism studied; row order is not kept.

Column: mmc2.xlsx-BD2RM_BioID_Proteins-Unnamed_2
Caption: Table S3. RepoMan AP/MS and BioID Interactome Datasets, Related to Figure 4
Genes (317): ABCF2, ACACA, ACACB, ACOT7, ACOT9, ACTBL2, ADSL, AHSA1, AIMP2, ALDH18A1, ALPI, ARF4, ARL1, ATAD3A, ATP5F1A, ATP5F1B, ATP5F1C, ATP5MG, ATP6V1H, BRF1, BRIX1, BYSL, CAND1, CASP4, CCAR2, CCT2, CCT3, CCT4, CCT5, CCT6A, CCT7, CDC50A, CDCA2, CDK1, CFAP61, CFL1, CKAP4, CLTC, COG1, COPA, COPB1, COPG1, CSE1L, CTBP1, CTPS1, DARS1, DBI, DBR1, DCD, DDX17, DDX18, DDX21, DDX47, DDX5, DHCR7, DHX9, DIS3, DLAT, DLG3, DNHD1, DSTN, DYNLT1, ECH1, EEF1G, EEF2, EIF3A, EIF3B, EIF3D, EIF3E, EIF3F, EIF3I, EIF4A1, EIF4A3, ELAVL1, ELMO3, ENO1, EPHA6, EPRS1, FAM120A, FARSA, FASN, FBL, FHL3, G3BP1, G3BP2, GAPDH, GCFC2, GCN1, GFPT1, GMPS, GNL3, GRWD1, H4C1, HNRNPA0, HNRNPA3, HNRNPAB, HNRNPC, HNRNPF, HNRNPH1, HNRNPH2, HNRNPK, HNRNPL, HNRNPM, HNRNPU, HSP90AA1, HSP90AB1, HSPA1A, HSPA5, HSPA8, HSPA9, HSPB1, HSPD1, IARS1, IFT172, IGF2BP1, IGF2BP3, ILF2, IMMT, IPO4, IPO5, IPO7, IQCJ, KALRN, KIF14, KPNA2, KPNB1, KRT18, LACC1, LARS1, LTA4H, LZIC, MARK4, MAT2A, MATR3, MCCC1, MCCC2, MCM4, MCM5, MCM6, MCM7, METTL1, MINDY4B, MKI67, MND1, MRPS9, MTHFD1, NAMPT, NAT10, NCAPD3, NCAPG2, NONO, NOP56, NOP58, NPM1, NSUN2, NUP153, NUP160, NUP214, NUP98, PC, PCBP1, PCBP2, PCCA, PCCB, PCMT1, PDCD6IP, PDIA6, PFKP, PHB1, PHB2, PHGDH, PKM, PPIA, PPIE, PPM1F, PPP1CA, PPP1CB, PPP1CC, PRDX1, PRDX4, PRDX6, PRKDC, PRPF6, PRPSAP2, PRSS3, PSMA1, PSMC1, PSMC2, PSMC3, PSMC4, PSMC5, PSMC6, PSMD2, PSMD3, PUM1, PURA, PYGL, RACK1, RAN, RARS1, RBBP4, RBM14, RFC3, RFC5, RNH1, RO60, RPAP3, RPL10, RPL10A, RPL11, RPL13, RPL13A, RPL15, RPL17, RPL18, RPL18A, RPL19, RPL22, RPL23, RPL23A, RPL24, RPL27, RPL27A, RPL28, RPL3, RPL30, RPL31, RPL32, RPL34, RPL35A, RPL38, RPL4, RPL5, RPL6, RPL7, RPL7A, RPL8, RPL9, RPLP1, RPLP2, RPN1, RPN2, RPS11, RPS12, RPS13, RPS14, RPS15A, RPS16, RPS18, RPS2, RPS20, RPS23, RPS24, RPS3, RPS3A, RPS5, RPS6, RPS6KA6, RPS7, RPS8, RPS9, RTL9, SERPINH1, SF3A1, SF3A3, SF3B1, SF3B3, SFXN1, SLC16A1, SLC1A5, SLC25A11, SLC25A5, SLC25A6, SLC3A2, SLC7A5, SMC1A, SMC2, SMC3, SMC4, SNRPA1, SNRPD1, SNRPD3, SPATA7, SPEG, SPTLC1, SRM, STOML2, TACC2, TARDBP, TCP1, TIMM50, TMEM33, TOMM22, TP53, TRIM4, TRIP11, TRIP13, TSC2, TTN, TUBB, TUBB3, TUFM, UBE3A, UBR3, UNC45A, UQCRC2, VDAC1, VDAC2, VDAC3, VIM, VPS33A, XIAP, XPO1, XPO5, XPOT, YBX1, ZYX

Column: mmc2.xlsx-BD2RM_BioID_Peptides-Unnamed_38
Caption: Table S3. RepoMan AP/MS and BioID Interactome Datasets, Related to Figure 4
Genes (363): ABCF2, ACACA, ACACB, ACOT7, ACOT9, ACTBL2, ADSL, AHSA1, AIMP2, ALDH18A1, ALPI, ANXA2, ARF4, ARL1, ATAD3A, ATP2C1, ATP5F1A, ATP5F1B, ATP5F1C, ATP5MG, ATP6V1H, BRF1, BRIX1, BYSL, CAND1, CAPN1, CASP4, CCAR2, CCT2, CCT3, CCT4, CCT5, CCT6A, CCT7, CDC50A, CDCA2, CDK1, CFAP61, CFL1, CHD4, CKAP4, CLTC, COG1, COPA, COPB1, COPG1, CSE1L, CTBP1, CTPS1, DARS1, DBI, DBR1, DCD, DDX17, DDX18, DDX21, DDX39A, DDX3X, DDX47, DDX5, DHCR7, DHX30, DHX9, DIS3, DLAT, DLG3, DNHD1, DSTN, DYNLL1, DYNLT1, ECH1, EEF1G, EEF2, EIF2S3, EIF3A, EIF3B, EIF3D, EIF3E, EIF3F, EIF3I, EIF4A1, EIF4A3, ELAVL1, ELMO3, ENO1, EPHA6, EPRS1, ERLIN2, FAM120A, FARSA, FASN, FBL, FHIP1B, FHL1, FHL3, FLNA, G3BP1, G3BP2, GAPDH, GCFC2, GCN1, GFPT1, GMPS, GNL3, GRWD1, H4C1, HNRNPA0, HNRNPA3, HNRNPAB, HNRNPC, HNRNPF, HNRNPH1, HNRNPH2, HNRNPK, HNRNPL, HNRNPM, HNRNPU, HSP90AA1, HSP90AB1, HSPA1A, HSPA5, HSPA8, HSPA9, HSPB1, HSPD1, IARS1, IFT172, IGF2BP1, IGF2BP3, ILF2, IMMT, IPO4, IPO5, IPO7, IQCJ, KALRN, KIF14, KIF3C, KLHL22, KPNA2, KPNB1, KRT1, KRT18, KRT2, KRT4, KRT9, LACC1, LARS1, LBR, LRPPRC, LTA4H, LZIC, MARK4, MAT2A, MATR3, MCCC1, MCCC2, MCM4, MCM5, MCM6, MCM7, METTL1, METTL16, METTL26, MINDY4B, MKI67, MND1, MRPS9, MTHFD1, MYH9, NAMPT, NAT10, NCAPD3, NCAPG2, NIPSNAP1, NLRP7, NONO, NOP56, NOP58, NPM1, NSUN2, NUP153, NUP160, NUP214, NUP98, PC, PCBP1, PCBP2, PCCA, PCCB, PCMT1, PDCD6IP, PDIA6, PDS5A, PFKP, PHB1, PHB2, PHGDH, PKM, PPIA, PPIE, PPM1F, PPP1CA, PPP1CB, PPP1CC, PPP2R1A, PRDX1, PRDX4, PRDX6, PRKDC, PRPF6, PRPSAP2, PRSS3, PSMA1, PSMC1, PSMC2, PSMC3, PSMC4, PSMC5, PSMC6, PSMD2, PSMD3, PUM1, PURA, PYGL, RACK1, RAN, RARS1, RBBP4, RBM14, RFC3, RFC5, RNH1, RO60, RPAP3, RPL10, RPL10A, RPL11, RPL13, RPL13A, RPL14, RPL15, RPL17, RPL18, RPL18A, RPL19, RPL22, RPL23, RPL23A, RPL24, RPL27, RPL27A, RPL28, RPL3, RPL30, RPL31, RPL32, RPL34, RPL35A, RPL38, RPL4, RPL5, RPL6, RPL7, RPL7A, RPL8, RPL9, RPLP0, RPLP1, RPLP2, RPN1, RPN2, RPS10, RPS11, RPS12, RPS13, RPS14, RPS15A, RPS16, RPS18, RPS2, RPS20, RPS23, RPS24, RPS27A, RPS3, RPS3A, RPS4X, RPS5, RPS6, RPS6KA6, RPS7, RPS8, RPS9, RTL9, SDCCAG8, SERPINH1, SF3A1, SF3A3, SF3B1, SF3B3, SFXN1, SLC16A1, SLC1A5, SLC25A11, SLC25A13, SLC25A5, SLC25A6, SLC3A2, SLC7A5, SMARCA5, SMC1A, SMC2, SMC3, SMC4, SNRPA1, SNRPD1, SNRPD3, SORBS2, SPATA7, SPEG, SPTLC1, SRM, STOML2, TACC2, TARDBP, TBR1, TCP1, TIMM50, TMEM33, TNPO1, TOMM22, TOP2A, TP53, TRAP1, TRAPPC6B, TRIM4, TRIP11, TRIP13, TSC2, TTN, TUBA1C, TUBB, TUBB2A, TUBB3, TUBB4B, TUFM, UBE3A, UBR3, UNC45A, UQCRC2, VDAC1, VDAC2, VDAC3, VIM, VPS33A, XIAP, XPO1, XPO5, XPOT, YBX1, ZNF236, ZYX

Column: mmc2.xlsx-GRM_APMS_Proteins-Unnamed_2
Caption: Table S3. RepoMan AP/MS and BioID Interactome Datasets, Related to Figure 4
Genes (479): ABCF1, ABI1, ABRACL, ACAT1, ACLY, ACP1, ACP6, ACSF3, ACTB, ACTG1, ACTR2, ADA, ADAR, ADI1, ADISSP, ADO, ADRM1, AHCY, AHNAK, AIMP1, ALB, ALDOA, ALKBH4, ALOX12B, ANXA1, ANXA5, ARL1, ARPC2, ARPC3, AS3MT, ASRGL1, ATP5F1A, ATP5F1C, ATP5PD, ATP5PO, ATP6V1A, BAG5, BID, BKGD, BLVRA, BOLA2, BPNT1, BUB3, C1QBP, C8orf82, CACYBP, CAD, CAND1, CAPNS1, CAPZA1, CAPZA2, CAPZB, CARD9, CARHSP1, CARS1, CBR1, CBS, CBX3, CCDC102A, CCDC152, CCT2, CCT3, CCT4, CCT5, CCT6A, CCT7, CCT8, CDCA2, CDK1, CFL1, CHMP1A, CHORDC1, CIITA, CKB, CLPTM1L, CLTC, CMBL, CNN3, COASY, CORO1C, COX17, CPOX, CPPED1, CRKL, CSE1L, CSK, CSRP2, CSTB, CTPS1, CYFIP2, DARS1, DBNL, DCTPP1, DDX1, DDX17, DENR, DFFA, DHX15, DHX9, DNAJC2, DNPEP, DSP, DSTN, DUSP3, DUT, DYNC1H1, DYNLL1, ECE2, EEF1B2, EEF1D, EEF1G, EEF2, EEPD1, EFHD2, EIF2B1, EIF3A, EIF3M, EIF4E, EIF4G1, EIF5A, EIF6, ELAVL1, ELP1, EPRS1, ERP44, EXOSC4, FARSA, FARSB, FASN, FBXO22, FKBP3, FLYWCH2, FN3K, FN3KRP, G6PD, GANAB, GAPDH, GART, GGACT, GGCT, GLRX3, GLUL, GMDS, GMPS, GNAS, GNB1L, GRB2, GSR, GSTM2, GSTM3, GSTP1, H1-10, H4C1, HDAC10, HDAC6, HDGF, HDHD2, HDHD3, HMGCL, HNRNPA0, HNRNPA1, HNRNPA2B1, HNRNPA3, HNRNPAB, HNRNPF, HNRNPH3, HNRNPK, HNRNPL, HNRNPM, HNRNPR, HNRNPU, HPRT1, HSD17B10, HSP90AA1, HSP90AB1, HSPA1A, HSPA5, HSPA8, HSPA9, HSPB1, HSPBP1, HSPD1, HSPH1, HUWE1, IARS1, IDH3B, IGF2BP1, IGF2BP3, ILF2, IMPDH2, INPPL1, IPO5, IPO7, ISOC1, ISOC2, ISYNA1, ITPA, JUP, KALRN, KHDRBS1, KHSRP, KIF5B, KIFC1, KLC3, KPNB1, LANCL1, LANCL2, LARP1, LARS1, LDHA, LDHB, LGALS7, LRPPRC, LUC7L3, LYPLA1, LYPLA2, MACROD1, MAGEB3, MAP2K4, MAP4, MAP7D1, MAPK1, MAPK3, MARCKS, MAT2A, MAT2B, MATR3, MCM3, MCM5, MCM6, MCTS1, MED26, MIF, MOCS2, MS4A18, MSH2, MSH6, MSRB3, MTAP, MTCH2, MTHFD1, MYBBP1A, MYH9, NACA, NASP, NCAPD2, NCAPD3, NCAPG2, NCKAP1, NIT1, NLRP7, NME1, NME3, NOL6, NONO, NPM1, NPM3, NTMT1, NUCLEOLIN, NUDC, NUDT16L1, NUMA1, NUP155, OLA1, OPN3, OTUB1, PARK7, PARP1, PBK, PCBP1, PCBP2, PCMT1, PDCD2L, PDCD6IP, PDIA6, PDS5A, PEF1, PEPD, PFAS, PFDN2, PFDN5, PFN2, PGLS, PHB1, PHB2, PHGDH, PITHD1, PITRM1, PKM, PLPBP, PLS3, PM20D2, PPA1, PPA2, PPIA, PPIL1, PPP1CC, PPP2R1A, PRDX1, PRDX2, PRDX3, PRDX4, PRDX6, PRKDC, PRPF8, PRSS3, PSMB9, PSMC6, PSMD1, PSMD9, PSME1, PSME2, PSME3, PSMF1, PSMG1, PSMG2, PTBP1, PTER, PTGES3, PTPN11, PYCR3, RAB14, RAB18, RAB21, RACK1, RAD50, RALY, RAN, RARS1, RCC2, RECQL, RFC2, RFC3, RIMS1, RPL10, RPL10A, RPL11, RPL12, RPL13, RPL14, RPL15, RPL17, RPL18, RPL21, RPL23, RPL23A, RPL27, RPL29, RPL3, RPL30, RPL31, RPL32, RPL38, RPL5, RPL6, RPL7, RPL7A, RPL8, RPL9, RPLP2, RPS11, RPS12, RPS13, RPS14, RPS15, RPS16, RPS18, RPS19, RPS2, RPS20, RPS21, RPS23, RPS24, RPS25, RPS26, RPS28, RPS29, RPS3, RPS5, RPS6, RPS7, RPS8, RPS9, RRM2, RTCA, RTF2, RTRAF, RUVBL1, SARS2, SEC24A, SEC24C, SEPTIN2, SERBP1, SERPINB1, SERPINB6, SERPINH1, SF3B1, SF3B2, SF3B3, SF3B6, SFPQ, SKP1, SLC25A10, SLC25A11, SLC25A3, SLC25A6, SLC3A2, SLMAP, SMC1A, SMC2, SMC3, SMC4, SMCHD1, SMNDC1, SNRPA1, SNRPD1, SNRPD3, SNRPE, SORBS2, SOWAHA, SPC24, SPTAN1, SPTBN1, SRP14, SRRM2, SRSF3, STOM, STOML2, STRAP, SUGT1, SYNCRIP, TAGLN2, TCFL5, TCP1, TECR, TIGAR, TIPRL, TK1, TMEM200C, TPM3, TPM4, TPR, TRAPPC6B, TRIM25, TRIM28, TRMT11, TSG101, TSNAX, TUBB, TUBB8, TUFM, TXN, UBA1, UBA6, UBE2I, UBE2L3, UBE2L6, UBE2M, UBE2S, UCHL1, UQCRC1, UQCRC2, USP24, USP5, USP7, USP9X, VCP, VDAC2, VIM, VMP1, VPS28, XPO1, XPO5, YBX1, YEATS4, YWHAE, YWHAG, YWHAQ, YWHAZ

Column: mmc2.xlsx-GRM_APMS_Peptides-Unnamed_38
Caption: Table S3. RepoMan AP/MS and BioID Interactome Datasets, Related to Figure 4
Genes (538): A2M, ABCF1, ABI1, ABRACL, ACAT1, ACLY, ACP1, ACP6, ACSF3, ACTB, ACTG1, ACTR2, ADA, ADAR, ADI1, ADISSP, ADO, ADRM1, AHCY, AHNAK, AHSG, AIMP1, ALB, ALDOA, ALKBH4, ALOX12B, ANXA1, ANXA2, ANXA5, ARL1, ARPC2, ARPC3, AS3MT, ASRGL1, ATP5F1A, ATP5F1C, ATP5PD, ATP5PO, ATP6V1A, BAG5, BID, BKGD, BLVRA, BOLA2, BPNT1, BUB3, C1QBP, C8orf82, CACYBP, CAD, CAND1, CAPNS1, CAPZA1, CAPZA2, CAPZB, CARD9, CARHSP1, CARS1, CBR1, CBS, CBX3, CCDC102A, CCDC152, CCT2, CCT3, CCT4, CCT5, CCT6A, CCT7, CCT8, CDCA2, CDK1, CFL1, CHMP1A, CHORDC1, CIITA, CKB, CLPTM1L, CLTC, CMBL, CNN3, COASY, CORO1C, COX17, CPOX, CPPED1, CRKL, CSE1L, CSK, CSRP2, CSTB, CTPS1, CYFIP2, DARS1, DBNL, DCTPP1, DDX1, DDX17, DDX3X, DENR, DFFA, DHX15, DHX9, DNAJC2, DNPEP, DSP, DSTN, DUSP3, DUT, DYNC1H1, DYNLL1, ECE2, EEF1B2, EEF1D, EEF1G, EEF2, EEPD1, EFHD2, EIF2B1, EIF3A, EIF3M, EIF4E, EIF4G1, EIF5A, EIF6, ELAVL1, ELP1, EPRS1, ERLIN2, ERP44, ESYT1, EXOSC4, FARSA, FARSB, FASN, FBXO22, FKBP3, FLG2, FLNA, FLYWCH2, FN3K, FN3KRP, G6PD, GANAB, GAPDH, GART, GC, GGACT, GGCT, GLRX3, GLUL, GMDS, GMPS, GNAS, GNB1L, GRB2, GSR, GSTM2, GSTM3, GSTP1, H1-10, H1-2, H4C1, HDAC1, HDAC10, HDAC6, HDGF, HDHD2, HDHD3, HMGCL, HNRNPA0, HNRNPA1, HNRNPA2B1, HNRNPA3, HNRNPAB, HNRNPC, HNRNPF, HNRNPH1, HNRNPH3, HNRNPK, HNRNPL, HNRNPM, HNRNPR, HNRNPU, HPRT1, HRNR, HSD17B10, HSP90AA1, HSP90AB1, HSP90B1, HSPA1A, HSPA4, HSPA5, HSPA8, HSPA9, HSPB1, HSPBP1, HSPD1, HSPH1, HUWE1, IARS1, IDH3B, IGF2BP1, IGF2BP3, ILF2, IMPDH2, INPPL1, IPO5, IPO7, ISOC1, ISOC2, ISYNA1, ITPA, JUP, KALRN, KHDRBS1, KHSRP, KIF2C, KIF5B, KIFC1, KLC3, KPNB1, KRT1, KRT10, KRT14, KRT16, KRT2, KRT5, KRT6A, KRT9, LANCL1, LANCL2, LARP1, LARS1, LDHA, LDHB, LGALS7, LRPPRC, LUC7L3, LUM, LYPLA1, LYPLA2, MACROD1, MAGEB3, MAP2K4, MAP4, MAP7D1, MAPK1, MAPK3, MARCKS, MAT2A, MAT2B, MATR3, MCCC2, MCM3, MCM5, MCM6, MCTS1, MED26, MGMT, MIF, MOCS2, MS4A18, MSH2, MSH6, MSRB3, MTAP, MTCH2, MTHFD1, MYBBP1A, MYH10, MYH9, NACA, NASP, NBEAL1, NCAPD2, NCAPD3, NCAPG2, NCKAP1, NIT1, NLRP7, NME1, NME3, NOL6, NONO, NPM1, NPM3, NTMT1, NUCLEOLIN, NUDC, NUDT16L1, NUMA1, NUP155, OLA1, OPN3, OTUB1, PARK7, PARP1, PBK, PCBP1, PCBP2, PCMT1, PDCD2L, PDCD6IP, PDIA6, PDS5A, PEF1, PEPD, PFAS, PFDN2, PFDN5, PFKP, PFN2, PGLS, PHB1, PHB2, PHGDH, PITHD1, PITRM1, PKM, PLG, PLPBP, PLS3, PM20D2, PNKD, PPA1, PPA2, PPIA, PPIL1, PPP1CB, PPP1CC, PPP2R1A, PPP2R2A, PRDX1, PRDX2, PRDX3, PRDX4, PRDX6, PRKDC, PRPF8, PRSS3, PSMB2, PSMB9, PSMC6, PSMD1, PSMD9, PSME1, PSME2, PSME3, PSMF1, PSMG1, PSMG2, PTBP1, PTER, PTGES3, PTPN11, PURA, PYCR3, PZP, RAB14, RAB18, RAB21, RACK1, RAD50, RALY, RAN, RARS1, RBBP4, RBMX, RCC2, RECQL, RFC2, RFC3, RIMS1, RPL10, RPL10A, RPL11, RPL12, RPL13, RPL13A, RPL14, RPL15, RPL17, RPL18, RPL21, RPL23, RPL23A, RPL27, RPL29, RPL3, RPL30, RPL31, RPL32, RPL38, RPL5, RPL6, RPL7, RPL7A, RPL8, RPL9, RPLP0, RPLP2, RPS10, RPS11, RPS12, RPS13, RPS14, RPS15, RPS16, RPS18, RPS19, RPS2, RPS20, RPS21, RPS23, RPS24, RPS25, RPS26, RPS28, RPS29, RPS3, RPS4X, RPS5, RPS6, RPS7, RPS8, RPS9, RPSA, RRM2, RTCA, RTF2, RTRAF, RUVBL1, SARS2, SEC23A, SEC24A, SEC24C, SEMA4G, SERBP1, SERPINB1, SERPINB6, SERPINH1, SF3B1, SF3B2, SF3B3, SF3B6, SFPQ, SH3GLB1, SKIC2, SKP1, SLC25A10, SLC25A11, SLC25A3, SLC25A5, SLC25A6, SLC3A2, SLMAP, SMARCC2, SMC1A, SMC2, SMC3, SMC4, SMCHD1, SMNDC1, SNRNP200, SNRPA1, SNRPD1, SNRPD3, SNRPE, SORBS2, SOWAHA, SPC24, SPTAN1, SPTBN1, SRP14, SRRM2, SRSF3, STOM, STOML2, STRAP, SUGT1, SYNCRIP, TAGLN2, TARDBP, TCFL5, TCP1, TECR, TIGAR, TIPRL, TK1, TMEM200C, TP53BP1, TPM3, TPM4, TPR, TRAPPC6B, TRIM25, TRIM28, TRMT11, TSG101, TSNAX, TUBB, TUBB3, TUBB4B, TUBB8, TUFM, TXN, UBA1, UBA6, UBE2I, UBE2L3, UBE2L6, UBE2M, UBE2S, UBXN1, UCHL1, UQCRC1, UQCRC2, USP24, USP5, USP7, USP9X, UTP6, VCP, VDAC2, VIM, VMP1, VPS28, VTN, XPO1, XPO5, YBX1, YEATS4, YWHAB, YWHAE, YWHAG, YWHAQ, YWHAZ
